Paper: PMC8980838
Source: Rummagene, which extracts columns of genes from supplementary tables. Genes are given as human symbols even where the study used another organism, and not in the table's order.

Column: DataSheet_1.docx-0-Table_S1_Differentially_expressed_genes_DEGs_between_normal_and_tumor_tissues
Caption: were identified according to the calculation standard of FDR < 0.05 and |logFC|>1 ( **Figure S1A**)  Click here for additional data file
Genes (59): LDAF1 PACC1 PGAP4 TMEM100 TMEM106B TMEM106C TMEM117 TMEM125 TMEM132A TMEM132C TMEM139 TMEM140 TMEM145 TMEM150B TMEM156 TMEM158 TMEM164 TMEM171 TMEM176A TMEM176B TMEM177 TMEM178A TMEM178B TMEM179 TMEM182 TMEM184A TMEM190 TMEM198 TMEM204 TMEM212 TMEM220 TMEM229A TMEM231 TMEM232 TMEM236 TMEM238L TMEM243 TMEM252 TMEM255A TMEM255B TMEM270 TMEM273 TMEM278 TMEM40 TMEM45A TMEM45B TMEM47 TMEM52 TMEM59L TMEM61 TMEM62 TMEM63C TMEM69 TMEM74 TMEM74B TMEM79 TMEM82 TMEM88 TMEM92

Column: DataSheet_1.docx-1-Table_S2_TMEMs_related_to_the_prognosis_of_LUAD_screened_by_univariate_Cox_regression_analysis
Caption: were identified according to the calculation standard of FDR < 0.05 and |logFC|>1 ( **Figure S1A**)  Click here for additional data file
Genes (11): TMEM125 TMEM158 TMEM164 TMEM171 TMEM212 TMEM231 TMEM243 TMEM252 TMEM273 TMEM45A TMEM63C
